Source: Rummagene, which extracts columns of genes from supplementary tables. Genes are given as human symbols even where the study used another organism, and not in the table's order.

Genes (2190): AAAS AAMP ABCA5 ABCB8 ABCC3 ABCD4 ABCF3 ABCG1 ABHD11 ABHD17A ABHD3 ABI3 ABR ABTB1 ACAA1 ACAA2 ACAD9 ACADVL ACCS ACO2 ACOT9 ACOX1 ACP5 ACSF3 ACTL6A ACTMAP ACTR6 ADAM10 ADAM15 ADAM17 ADAM19 ADAM28 ADAR ADCY7 ADCY9 ADD1 ADGRG1 ADH5 ADISSP ADPRM ADSL AFG2B AFMID AFTPH AGBL5 AGER AGK AGPAT1 AHCYL1 AIRIM AKAP8L AKR1A1 AKR1B1 AKR1C1 AKR1C2 ALDH16A1 ALDH3B1 ALDOA ALG1 ALG11 ALG13 ALG3 ALG6 ALG9 ALMS1 ALPK1 ALS2CL AMDHD2 AMZ2 ANAPC11 ANAPC15 ANAPC4 ANAPC5 ANK1 ANKDD1A ANKHD1 ANKMY1 ANKMY2 ANKRD12 ANKRD42 ANKZF1 ANPEP ANXA1 ANXA2 ANXA4 ANXA5 AOC2 AP1G1 AP1G2 AP1S3 AP4M1 AP5S1 AP5Z1 APAF1 APEH APEX1 APLF APLP2 APOC1 APRT APTX AQP3 AQR ARAP1 ARAP3 AREL1 ARF1 ARFGAP2 ARHGAP22 ARHGAP26 ARHGAP27 ARHGAP4 ARHGAP9 ARHGDIA ARHGEF40 ARID4A ARIH1 ARIH2 ARL16 ARL6IP1 ARL6IP4 ARL8B ARMC10 ARMH3 ARPC1B ARRB2 ARRDC1 ART5 ASAH1 ASB8 ASCC1 ASCC2 ASGR2 ASL ASPSCR1 ATAD2 ATAD2B ATF7 ATG13 ATG16L1 ATG4A ATG4B ATG4D ATG9A ATOSA ATOSB ATP11B ATP13A2 ATP2C1 ATP5F1A ATP5MG ATP5PO ATP6AP1 ATP6AP2 ATP6V0B ATP7A ATPSCKMT ATXN2 ATXN2L ATXN3 ATXN7L2 AUP1 AURKB AURKC B4GALT3 B4GALT4 BABAM1 BACC1 BAG6 BAIAP2 BANP BAX BAZ2A BAZ2B BBS9 BBX BCAP31 BCL3 BCL9 BCLAF3 BCO2 BCS1L BDH2 BECN1 BEST1 BIN2 BIRC2 BIRC6 BKGD BLOC1S6 BLTP2 BLVRB BPHL BPTF BRAF BRAT1 BRCA1 BRD2 BRD8 BRMS1 BRPF1 BRWD1 BSCL2 BSDC1 BTAF1 BTF3 BTN2A2 BUD13 BUD23 BUD31 BZW1 BZW2 C12orf43 C12orf57 C14orf93 C18orf21 C19orf25 C19orf47 C1orf162 C2CD5 C3 C5orf22 C6orf136 C8orf76 C9orf72 C9orf78 CABYR CACNA2D4 CALCOCO2 CALM2 CALM3 CAMK2D CAMK2G CAMKK2 CAND1 CANX CAPG CAPN2 CAPS CARD19 CARD8 CARF CARS1 CARS2 CASP1 CASP3 CASP7 CASP8 CASP8AP2 CAST CATSPER1 CBFB CBLB CC2D1B CCDC14 CCDC159 CCDC32 CCDC57 CCDC66 CCDC7 CCDC82 CCDC88A CCDC88B CCDC91 CCHCR1 CCNC CCNDBP1 CCNL1 CCNL2 CCNQ CCNT2 CD109 CD151 CD163L1 CD1B CD1E CD274 CD37 CD4 CD44 CD82 CD84 CD99L2 CDAN1 CDC37 CDC42SE1 CDC42SE2 CDK10 CDK11A CDK11B CDK16 CDK20 CDK5RAP3 CDK7 CDS2 CDV3 CELF2 CENATAC CENPC CENPK CENPN CENPT CENPW CENPX CEP120 CEP162 CEP164 CEP170 CEP295 CEP63 CEP83 CEP95 CERS5 CERT1 CES2 CES4A CFAP410 CFD CFL2 CFP CGRRF1 CHCHD7 CHD1L CHD3 CHD4 CHD8 CHD9 CHIC2 CHID1 CHMP1A CHMP2B CHMP4A CHTF18 CHUK CIAO3 CIC CINP CIRBP CIZ1 CKAP2L CLASRP CLCN5 CLCN6 CLCN7 CLDND1 CLEC10A CLEC16A CLEC2D CLEC4E CLEC7A CLIP1 CLIP2 CLIP4 CLK1 CLK3 CLK4 CLMN CLN3 CLN6 CLN8 CLPTM1L CLPX CLTC CMTR1 CNBP CNDP2 CNN2 CNOT1 CNOT2 CNOT4 CNOT6 CNOT6L CNOT8 CNTROB COA1 COMMD10 COMMD2 COMMD3 COMMD4 COMMD6 COP1 COPA COPG1 COPS3 COPS5 COPS6 COPS7A COQ6 COQ8B CORO1A CORO1C CORO7 COX4I1 COX7A2 COX7C CPEB2 CPM CPNE1 CPSF3 CPSF7 CPT2 CREB3 CREB3L4 CRELD1 CS CSAD CSDE1 CSF1R CSF2RA CSF3 CSF3R CSNK1A1 CSNK1G2 CSNK2A1 CSRP1 CSTF1 CTC1 CTDSP2 CTIF CTNNB1 CTNND1 CTSA CTSB CTSD CTSL CUL2 CUL4A CUL7 CUTA CWC15 CWC25 CXCL2 CXCL3 CXXC1 CXorf65 CYB561A3 CYB5A CYB5R5 CYBC1 CYLD CYREN CYRIB CYSLTR2 CYTH2 CYTH4 DAB2 DAG1 DAGLA DALRD3 DAP3 DAPK1 DAXX DBF4 DBNDD2 DBNL DCAF1 DCAF11 DCAF13 DCDC1 DCSTAMP DCTN1 DCTN2 DCUN1D1 DCUN1D4 DCXR DDAH2 DDB2 DDX11 DDX17 DDX19A DDX24 DDX3X DDX41 DDX46 DDX47 DDX5 DDX51 DDX52 DDX54 DDX55 DDX56 DDX60L DECR2 DEDD DEDD2 DEF8 DENND1C DENND4A DENND5A DEPDC5 DESI2 DET1 DGCR8 DGKA DGLUCY DHPS DHRS12 DHX29 DHX40 DIMT1 DIS3L2 DLG1 DLGAP4 DLST DMAC2 DMAC2L DMTF1 DNAJB2 DNAJC11 DNAJC16 DNAJC17 DNAJC19 DNASE1 DNM1L DNMT1 DNTTIP1 DOCK7 DOCK8 DOK3 DPAGT1 DPH1 DPH2 DPH7 DPM1 DPP7 DPY30 DRC9 DRG2 DSN1 DTYMK DUS1L DUS3L DUS4L DUSP22 DVL1 DVL2 DXO DYNC1H1 EBF1 ECHDC1 ECSIT ECT2 EDC4 EEF1AKMT2 EEF1AKMT3 EEF1B2 EEF1D EEF1G EFCAB13 EFR3A EFTUD2 EGLN2 EHMT2 EIF1AD EIF2B5 EIF2D EIF3F EIF3G EIF3K EIF3M EIF4A1 EIF4B EIF4G1 EIF4G2 EIF5 EIF6 ELMO2 ELMOD3 ELOVL1 ELOVL7 ELP5 ELP6 EMC4 EMP3 ENGASE ENO3 ENPP2 ENSA ENTPD4 ENTR1 EOGT EOLA1 EOLA2 EPB41L2 EPB41L3 EPC1 EPGN EPOR EPS15L1 EPSTI1 ERAL1 ERAP2 ERBIN ERC1 ERCC3 ERCC8 ERICH1 ERMAP ESAM ESPL1 ETF1 ETFRF1 EWSR1 EXOC3 EXOG EXOSC1 EXOSC10 EXOSC2 EZH1 EZH2 FAABTP FAAH FAAP100 FABP4 FADS3 FAF2 FAHD2A FAM114A2 FAM149B1 FAM185A FAM193A FAM193B FAM219B FAM91A1 FAN1 FANCA FANCL FAR1 FARSA FASTK FASTKD2 FASTKD4 FBL FBXL12 FBXO21 FBXO3 FBXO38 FBXO9 FBXW2 FBXW5 FCAR FCER2 FCF1 FCGR2A FDX2 FECH FES FGD3 FGFR1 FHIP1B FIBP FIGNL1 FIP1L1 FKBP2 FKRP FLAD1 FLII FLNB FLOT1 FLOT2 FMNL1 FNDC3A FNTA FNTB FOXN3 FPGS FPGT FRMD6 FTH1 FTSJ1 FTSJ3 FXYD2 FXYD5 FYB1 FZR1 GAA GABARAPL1 GABBR1 GABPB1 GADD45B GALE GALT GAPDH GAPVD1 GART GATD1 GBGT1 GBP3 GCDH GCFC2 GDAP1 GDPD3 GEMIN2 GEMIN8 GET1 GGA1 GGA2 GGCX GIGYF2 GIT2 GLOD4 GLTP GLUL GMFB GMFG GMIP GMPPA GMPR2 GNL3 GNLY GNPAT GNPDA1 GOLGA3 GOLGB1 GON4L GORASP1 GORASP2 GOSR1 GOSR2 GOT2 GPAA1 GPAT2 GPI GPN3 GPR107 GPR108 GPR162 GPRC5C GPS1 GPS2 GPX3 GRHPR GRN GSAP GSG1 GSKIP GSS GSTCD GSTK1 GSTZ1 GTF2B GTF2H1 GTF2H2C GTF3C1 GTF3C2 GTF3C4 GUK1 GUSB GYG1 H2AZ1 HACL2 HADHA HARS1 HARS2 HAUS1 HAUS4 HAUS7 HAX1 HCLS1 HDAC10 HDAC6 HDAC7 HDAC9 HDHD2 HDLBP HEATR6 HECTD1 HECTD4 HELZ HEMK1 HERC1 HERPUD1 HERPUD2 HEXA HEXD HEY1 HIPK1 HLA-A HLA-C HLA-DMA HLA-DPB1 HM13 HMBS HMG20A HMGA1 HMGN1 HMGN2 HMGN3 HMOX2 HNRNPA1 HNRNPC HNRNPH1 HNRNPH3 HNRNPM HP1BP3 HPCAL1 HPS1 HPS5 HSCB HSD17B10 HSD17B12 HSD17B4 HSD17B7 HSH2D HSPA9 HSPH1 HTRA2 HTT HUS1 HUWE1 HYI HYOU1 IBTK ICAM3 IDH3A IDH3B IFI16 IFI27L1 IFI30 IFI35 IFI44 IFI6 IFT122 IFT52 IFT81 IFT88 IGSF6 IKBKB IKZF2 IL18BP IL19 IL1B IL1R1 IL1R2 IL2RA IL2RG IL32 IL4I1 IL7 ILF2 ILKAP IMMT IMP4 ING4 ING5 INIP INO80B INPP5B INPP5K INSIG2 INTS1 INTS10 INTS11 INTS14 INTS2 INTS4 INTS6L INTS7 INTS8 IP6K2 IPO4 IQCB1 IQCN IRAK4 IREB2 IRF2BP2 IRF5 IRF7 IRF9 ISY1 ISYNA1 ITCH ITFG2 ITGA5 ITGAL ITGB1 ITGB1BP1 ITGB2 ITGB7 ITPA ITPR1 ITPRID2 IVD IWS1 JAML JKAMP JMJD8 JPT1 JTB KANK2 KANSL2 KAT2A KAT5 KAT6A KAT6B KAT8 KATNB1 KBTBD2 KCNAB2 KCNN4 KCTD13 KCTD18 KCTD7 KDM2A KDM3A KDM5B KDM5C KDM5D KDM8 KHDRBS1 KIAA0319L KIAA1191 KIF22 KIF2A KIFC3 KIR2DL4 KIZ KLC1 KLF7 KLHDC4 KLHDC8B KLHL17 KLHL24 KLHL36 KLRD1 KMT2A KMT2C KMT2D KPNA6 KPTN KRABD4 KRAS KRIT1 KRTCAP2 KTN1 L3MBTL1 L3MBTL2 LAIR1 LAMTOR4 LARP1 LARP7 LARS1 LAS1L LAT2 LCMT1 LETMD1 LGALS3BP LGMN LIAS LIG1 LIG3 LILRA6 LILRB2 LILRB3 LILRB4 LIMD2 LIMS2 LIN37 LIN54 LINS1 LMBR1L LMBRD1 LMNA LNPK LPCAT3 LRCH3 LRP8 LRRC28 LRRK1 LRSAM1 LSS LTA4H LYN LZTR1 MAD2L2 MADD MAEA MAGIX MALT1 MAN2A2 MAN2C1 MANBA MAP2K6 MAP3K12 MAP3K3 MAP3K4 MAP4 MAP4K4 MAPK8IP3 MAPKAP1 MAPKAPK5 MAPKBP1 MARCHF6 MARF1 MARS1 MAT2B MATR3 MAU2 MBD1 MBD4 MCCC2 MCMBP MCOLN3 MCRIP2 MCTS1 MDH2 MDM2 MDP1 MECP2 MECR MED12 MED15 MED22 MED23 MEF2C MEFV MEI1 MERTK METTL13 METTL17 METTL23 METTL26 METTL4 MFF MFSD11 MFSD2A MGA MGLL MGST1 MIA2 MICAL1 MICAL2 MICALL1 MICALL2 MICU2 MIER1 MIGA1 MIGA2 MIIP MINDY2 MINK1 MITF MKKS MKNK1 MLF1 MLF2 MLH1 MLKL MLX MMP19 MMS19 MOB4 MON2 MORC2 MPHOSPH6 MPHOSPH9 MPP1 MPV17 MRNIP MRPL11 MRPL2 MRPL21 MRPL24 MRPL28 MRPL38 MRPL42 MRPL43 MRPL52 MRPL55 MRPL9 MRPS11 MRPS2 MRPS22 MRRF MRTFB MS4A6A MSANTD2 MSH5 MSL1 MST1 MSTO1 MT1X MTA3 MTCH1 MTERF1 MTERF4 MTF2 MTG1 MTG2 MTHFR MTHFSD MTIF2 MTMR2 MTO1 MTRF1 MTRF1L MTRR MTX1 MUTYH MVD MX2 MYCBP2 MYD88 MYL5 MYL6 MYL6B MYO10 MYO15B MYO18A MYO19 MYO1F MYO1G MYO7A MYO9A MZF1 N4BP2L1 N4BP2L2 NAA10 NAA16 NAA38 NAA50 NAA60 NABP1 NACA NADK NADSYN1 NAE1 NAGK NAP1L1 NAPA NAPRT NARF NAT9 NBPF26 NBPF9 NCBP2 NCBP3 NCDN NCEH1 NCF1 NCF4 NCK1 NCOA3 NCOR1 NCOR2 NCSTN NDUFA10 NDUFA13 NDUFAF6 NDUFAF7 NDUFB10 NDUFB2 NDUFB8 NDUFS1 NDUFS8 NDUFV1 NDUFV2 NECAP1 NECAP2 NEDD1 NEDD8 NEIL2 NEK11 NEK3 NEK6 NEK8 NELFA NELFCD NELFE NEMP1 NEURL4 NFATC1 NFE2L2 NFKB2 NFKBIL1 NFS1 NFU1 NGLY1 NHEJ1 NIT2 NKAPD1 NKIRAS2 NLE1 NLN NLRC4 NLRC5 NLRP1 NLRP2 NLRP3 NMD3 NME3 NME6 NME7 NMRAL1 NNT NOAZFP NOB1 NOD2 NOL3 NOL6 NOL8 NOLC1 NONO NOP2 NOP53 NOP56 NOSIP NPEPPS NPHP3 NPIPA1 NPIPB5 NPL NPRL2 NR1H2 NR3C1 NRM NRP1 NRP2 NSD1 NSD3 NSMCE2 NSUN4 NT5C NT5C2 NTAN1 NTAQ1 NTMT1 NUB1 NUBP2 NUCB1 NUCB2 NUDT1 NUDT16L1 NUMA1 NUP42 NUP62 NUP98 NXF1 NXPE3 OCIAD1 ODF2 OGFOD1 OGFOD2 OPA1 OS9 OSBPL1A OSBPL2 OSBPL3 OSBPL9 OSGEP OTUB1 OTUD5 OTULIN P2RX4 P4HA1 P4HB PABPC1 PABPC4 PACRGL PAEP PAFAH1B1 PAIP1 PAK4 PAN2 PANK2 PAQR6 PARL PARN PARP10 PARP14 PARP2 PARP6 PARP9 PAX8 PAXBP1 PAXIP1 PAXX PBX4 PCBP2 PCCB PCID2 PCK2 PCM1 PCMT1 PCMTD1 PCNT PCNX1 PCNX4 PCTP PCYT1A PCYT2 PDCD6 PDE4DIP PDLIM2 PDXDC1 PDXK PEA15 PECR PELP1 PER3 PES1 PEX1 PEX10 PEX19 PEX5 PFDN5 PFKFB4 PFKM PGAP2 PGD PGM3 PHACTR4 PHB1 PHB2 PHC1 PHC2 PHC3 PHF1 PHF5A PHGDH PHKG2 PHLDB1 PHOSPHO2 PHPT1 PHRF1 PHYH PI4KA PIDD1 PIGA PIGB PIGG PIGH PIGN PIGT PIH1D1 PIK3R6 PILRB PIN1 PITRM1 PKM PLAGL1 PLAU PLB1 PLD2 PLD3 PLEC PLEKHB2 PLEKHG3 PLEKHM1 PLEKHM2 PLIN3 PLK3 PLOD3 PLPBP PLPP5 PLPPR2 PLRG1 PLSCR1 PLSCR3 PLXNB2 PML PMPCB PNISR PNKP PNP PNPLA4 PNPLA6 PNPLA8 PNPO PNPT1 POFUT2 POGLUT1 POLD1 POLD3 POLD4 POLE POLG POLG2 POLI POLL POLM POLR1A POLR1C POLR2E POLR2F POLR2G POLR2I POLR2J3 POLR3C POLR3E POLR3H POMT1 POMT2 PON2 POP4 POP5 POR PORCN PPA2 PPFIA1 PPFIBP1 PPIA PPIE PPIF PPIH PPM1M PPP1CC PPP1R12A PPP1R16A PPP1R7 PPP2R2A PPP2R2D PPP2R3C PPP4C PPP4R3A PPP6R3 PPT1 PQBP1 PRC1 PRDM10 PRDM4 PRDX1 PREB PRKAR1A PRKCSH PRKD2 PRKRA PRMT1 PRMT5 PRMT7 PROSER3 PRP4K PRPF31 PRPF38A PRPS2 PRRC2C PRSS21 PSAP PSEN1 PSMA4 PSMA6 PSMA7 PSMC3 PSMC3IP PSMC6 PSMD1 PSMD11 PSMD4 PSMD6 PSMD9 PSME1 PSME2 PSME3IP1 PSTPIP1 PTBP3 PTCD2 PTGDS PTGES3 PTGS1 PTGS2 PTK2 PTK2B PTMA PTPN6 PTPN7 PTPRE PUF60 PUM1 PUS7 PUS7L PVR PYROXD1 PYROXD2 QARS1 QTRT1 QTRT2 R3HCC1 R3HDM1 R3HDM4 RAB10 RAB34 RAB43 RAB4B RAB5IF RAB7A RABGAP1 RABGAP1L RABGGTA RABGGTB RABL2A RABL2B RABL3 RACK1 RAD50 RAD51C RAD52 RAD9A RAI14 RALGAPA1 RALGDS RAN RANBP3 RAP1B RAP1GDS1 RAPGEF2 RARS1 RASAL3 RASGRP3 RASGRP4 RB1CC1 RBBP5 RBCK1 RBIS RBM10 RBM25 RBM3 RBM4 RBM5 RBM8A RBMS1 RBMS2 RCC1 RCHY1 RDH11 RDH13 RELL2 REPS1 RETSAT REX1BD RFC5 RFX5 RHNO1 RHOC RHOT2 RINT1 RIOK3 RIPK3 RIPOR1 RIT1 RLIG1 RMND1 RMND5B RMP64 RNASEK RNF123 RNF126 RNF13 RNF145 RNF146 RNF167 RNF170 RNF185 RNF19A RNF214 RNF220 RNF25 RNF31 RNF38 RNF4 RNFT1 RNH1 RNPEP ROCK2 ROGDI RPAIN RPGR RPL10 RPL10A RPL13A RPL17 RPL21 RPL28 RPL3 RPL30 RPL35A RPL41 RPL7A RPL7L1 RPL9 RPLP0 RPP21 RPP30 RPS11 RPS12 RPS15A RPS16 RPS19 RPS2 RPS25 RPS3 RPS3A RPS6KB2 RPS8 RPUSD1 RPUSD3 RPUSD4 RREB1 RSL24D1 RSRC1 RSRC2 RSRP1 RWDD2B RWDD3 S100A14 S100A6 S100P SACM1L SAE1 SAFB2 SAMD4A SAMD9L SART3 SASH1 SAT2 SCAF8 SCAMP3 SCAPER SCARB2 SCIMP SCN9A SCRN2 SDAD1 SDC2 SDCBP SDHB SDHC SDR39U1 SEC11C SEC14L2 SEC23B SEC31A SELENOF SELENOT SELENOW SEMA4B SEPTIN10 SEPTIN2 SERAC1 SERF2 SERGEF SERPINA1 SERPINB2 SERPINB8 SESTD1 SETD2 SETD5 SETD6 SETDB1 SF1 SF3B1 SFSWAP SGMS2 SGSM3 SH3BP1 SH3BP2 SH3GLB1 SH3YL1 SHISA5 SHKBP1 SHMT2 SHPRH SIDT2 SIGIRR SIGLEC10 SIGMAR1 SIRAL1 SIRPB2 SIRT2 SIRT3 SKIL SKP1 SLAMF7 SLAMF9 SLC11A1 SLC11A2 SLC12A4 SLC12A6 SLC12A7 SLC17A9 SLC20A1 SLC22A16 SLC25A14 SLC25A19 SLC25A22 SLC25A3 SLC25A37 SLC25A38 SLC25A45 SLC26A6 SLC29A3 SLC2A3 SLC2A6 SLC33A1 SLC35A2 SLC35B1 SLC36A4 SLC38A9 SLC39A11 SLC39A13 SLC41A3 SLC43A2 SLC4A7 SLC50A1 SLC52A2 SLC60A2 SLC66A1 SLC67A2 SLC6A12 SLC75A1 SLC7A6 SLC7A7 SLC8B1 SLC9A6 SLCO4A1 SLFN11 SLIRP SLMAP SLTM SLU7 SLX9 SMARCA2 SMARCA4 SMARCAL1 SMARCB1 SMARCC2 SMARCE1 SMC4 SMG7 SMIM29 SMIM7 SMPD1 SMPD4 SMUG1 SNAPC5 SND1 SNF8 SNRNP70 SNRPA SNRPN SNX11 SNX14 SNX15 SNX17 SNX19 SP100 SP140 SP2 SPACA6 SPAG5 SPART SPATA20 SPG7 SPHK1 SPIN3 SPINT1 SPP1 SPRYD3 SPSB3 SREBF1 SREK1 SRP14 SRRM1 SRRT SRSF1 SRSF2 SRSF4 SRSF5 SRSF7 SSBP1 SSH3 SSR2 SSR3 ST3GAL4 ST6GALNAC6 ST7 STAB1 STARD3 STARD4 STARD5 STARD7 STAT2 STAT3 STAT6 STK11IP STK16 STK25 STK36 STK38L STK40 STRADA STT3A STUB1 STX10 STX16 STX4 STX5 STXBP2 SUCLG1 SUMF2 SUMO3 SUN2 SUOX SUPT20H SUPT7L SURF2 SUV39H2 SVIL SYTL2 SYTL3 SZT2 TACC1 TADA2A TAF1 TAF15 TAF1C TAF1D TAF6 TAFAZZIN TALDO1 TANGO2 TAPBPL TARBP2 TARDBP TASP1 TATDN1 TAX1BP1 TBC1D10C TBC1D8 TBCB TBCD TBCE TBCK TBL2 TBL3 TBXAS1 TCEAL1 TCF25 TCF3 TCF4 TCF7L2 TCIRG1 TCN2 TDP1 TECPR1 TECR TENT4B TEP1 TESC TFG TFRC TGFBI THAP5 THAP9 THEMIS2 THOC2 THOC5 THOC6 THOC7 THOP1 THUMPD2 TIA1 TIMELESS TIMM50 TIRAP TLE1 TLE3 TLR2 TM2D2 TM2D3 TM6SF1 TM9SF1 TMBIM4 TMBIM6 TMC4 TMC8 TMCO4 TMCO6 TMED7 TMEM101 TMEM106C TMEM126A TMEM126B TMEM134 TMEM147 TMEM150A TMEM161A TMEM161B TMEM170A TMEM175 TMEM176A TMEM177 TMEM191C TMEM208 TMEM217 TMEM218 TMEM230 TMEM255B TMEM258 TMEM273 TMEM33 TMEM68 TMEM79 TMEM9 TMEM94 TMF1 TMUB2 TMX1 TNFAIP2 TNFRSF10B TNFRSF18 TOM1 TOMM5 TOP3A TOP3B TOX4 TP53BP1 TP53I3 TPM1 TPP1 TPP2 TPR TPRKB TRA2A TRAF3IP3 TRAFD1 TRAM1 TRAPPC11 TRAPPC14 TRAPPC2L TRAPPC4 TRAPPC6A TRAPPC6B TRERF1 TRIM23 TRIM24 TRIT1 TRMT1 TRMT10B TRMT2B TRMT6 TRNT1 TRPM7 TRPT1 TRRAP TSC1 TSC2 TSEN15 TSEN34 TSFM TSG101 TSLIG1 TSN TSPAN17 TSPAN32 TSR1 TSTD2 TTC14 TTC19 TTC21A TTC31 TTC5 TTC8 TTF2 TTLL3 TTLL4 TTPAL TUBG1 TUBGCP4 TUBGCP6 TVP23B TVP23C TWNK TXNDC17 TXNDC9 TXNRD1 TXNRD2 TYROBP TYW5 U2AF1L4 U2AF2 U2SURP UBAP2L UBE2D3 UBE2D4 UBE2I UBE2J2 UBE2N UBE2V1 UBE2Z UBE3A UBE3B UBE4A UBL5 UBN1 UBQLN1 UBR3 UBXN1 UFD1 UFM1 UFSP2 UGGT1 UHMK1 UIMC1 ULK3 UNC45A UNKL UPF1 UPP1 UQCC1 UQCRH UROD USB1 USF1 USP10 USP15 USP16 USP19 USP21 USP3 USP32 USP34 USP36 USP37 USP4 USP48 USP5 USP54 USP7 USP8 USP9X UTP4 UTY UXS1 VAMP4 VAMP7 VARS1 VCF2 VCL VCPKMT VDR VEGFA VEZT VIM VMA12 VMO1 VNN2 VOPP1 VPS13D VPS28 VPS29 VPS50 VRK3 WAC WASHC4 WBP1 WBP2 WDR1 WDR18 WDR19 WDR26 WDR3 WDR35 WDR4 WDR41 WDR45 WDR46 WDR47 WDR53 WDR55 WDR70 WDR73 WDR74 WDR83 WDR91 WHR1 WIPF2 WIPI2 WNK1 WRAP53 WSB1 WTAP XBP1 XPNPEP1 XPO5 XPOT XRRA1 YBEY YBX3 YDJC YIF1A YIPF3 YJU2B YPEL5 YTHDF2 YWHAE YY1AP1 ZBED11 ZBTB35 ZC3H11A ZC3H14 ZC3H18 ZC3H7A ZC3H8 ZC3HAV1 ZCCHC17 ZDHHC12 ZDHHC16 ZDHHC4 ZFAND1 ZFAND2B ZFC3H1 ZFP90 ZFPL1 ZFYVE19 ZFYVE27 ZGPAT ZIK1 ZKSCAN8 ZMAT2 ZMYM1 ZMYM5 ZMYND8 ZNF101 ZNF148 ZNF160 ZNF180 ZNF195 ZNF202 ZNF207 ZNF227 ZNF230 ZNF235 ZNF266 ZNF276 ZNF280D ZNF283 ZNF292 ZNF3 ZNF302 ZNF33A ZNF34 ZNF341 ZNF35 ZNF37A ZNF383 ZNF384 ZNF410 ZNF418 ZNF438 ZNF484 ZNF527 ZNF528 ZNF544 ZNF546 ZNF550 ZNF552 ZNF558 ZNF559 ZNF561 ZNF592 ZNF596 ZNF598 ZNF606 ZNF613 ZNF621 ZNF641 ZNF649 ZNF652 ZNF655 ZNF664 ZNF669 ZNF688 ZNF692 ZNF695 ZNF7 ZNF707 ZNF740 ZNF79 ZNF821 ZNF846 ZNF880 ZNG1E ZNG1F ZNHIT1 ZPR1 ZSCAN25 ZSCAN26 ZSCAN5A ZSCAN9 ZSWIM8
Column: 41375_2024_2249_MOESM4_ESM.xlsx-Table_S6_V_A5SS_rMATS_JCEC-Unnamed_1

Genes (2191): AAAS AAMP ABCA5 ABCB8 ABCC3 ABCD4 ABCF3 ABCG1 ABHD11 ABHD17A ABHD3 ABI3 ABR ABTB1 ACAA1 ACAA2 ACAD9 ACADVL ACCS ACO2 ACOT9 ACOX1 ACP5 ACSF3 ACTL6A ACTMAP ACTR6 ADAM10 ADAM15 ADAM17 ADAM19 ADAM28 ADAR ADCY7 ADCY9 ADD1 ADGRG1 ADH5 ADISSP ADPRM ADSL AFG2B AFMID AFTPH AGBL5 AGER AGK AGPAT1 AHCYL1 AIRIM AKAP8L AKR1A1 AKR1B1 AKR1C1 AKR1C2 ALDH16A1 ALDH3B1 ALDOA ALG1 ALG11 ALG13 ALG3 ALG6 ALG9 ALMS1 ALPK1 ALS2CL AMDHD2 AMZ2 ANAPC11 ANAPC15 ANAPC4 ANAPC5 ANK1 ANKDD1A ANKHD1 ANKMY1 ANKMY2 ANKRD12 ANKRD42 ANKZF1 ANPEP ANXA1 ANXA2 ANXA4 ANXA5 AOC2 AP1G1 AP1G2 AP1S3 AP4M1 AP5S1 AP5Z1 APAF1 APEH APEX1 APLF APLP2 APOC1 APRT APTX AQP3 AQR ARAP1 ARAP3 AREL1 ARF1 ARFGAP2 ARHGAP22 ARHGAP26 ARHGAP27 ARHGAP4 ARHGAP9 ARHGDIA ARHGEF40 ARID4A ARIH1 ARIH2 ARL16 ARL6IP1 ARL6IP4 ARL8B ARMC10 ARMCX5-GPRASP2 ARMH3 ARPC1B ARRB2 ARRDC1 ART5 ASAH1 ASB8 ASCC1 ASCC2 ASGR2 ASL ASPSCR1 ATAD2 ATAD2B ATF7 ATG13 ATG16L1 ATG4A ATG4B ATG4D ATG9A ATOSA ATOSB ATP11B ATP13A2 ATP2C1 ATP5F1A ATP5MG ATP5PO ATP6AP1 ATP6AP2 ATP6V0B ATP7A ATPSCKMT ATXN2 ATXN2L ATXN3 ATXN7L2 AUP1 AURKB AURKC B4GALT3 B4GALT4 BABAM1 BACC1 BAG6 BAIAP2 BANP BAX BAZ2A BAZ2B BBS9 BBX BCAP31 BCL3 BCL9 BCLAF3 BCO2 BCS1L BDH2 BECN1 BEST1 BIN2 BIRC2 BIRC6 BKGD BLOC1S6 BLTP2 BLVRB BPHL BPTF BRAF BRAT1 BRCA1 BRD2 BRD8 BRMS1 BRPF1 BRWD1 BSCL2 BSDC1 BTAF1 BTF3 BTN2A2 BUD13 BUD23 BUD31 BZW1 BZW2 C12orf43 C12orf57 C14orf93 C18orf21 C19orf25 C19orf47 C1orf162 C2CD5 C3 C5orf22 C6orf136 C8orf76 C9orf72 C9orf78 CABYR CACNA2D4 CALCOCO2 CALM2 CALM3 CAMK2D CAMK2G CAMKK2 CAND1 CANX CAPG CAPN2 CAPS CARD19 CARD8 CARF CARS1 CARS2 CASP1 CASP3 CASP7 CASP8 CASP8AP2 CAST CATSPER1 CBFB CBLB CC2D1B CCDC14 CCDC159 CCDC32 CCDC57 CCDC66 CCDC7 CCDC82 CCDC88A CCDC88B CCDC91 CCHCR1 CCNC CCNDBP1 CCNL1 CCNL2 CCNQ CCNT2 CD109 CD151 CD163L1 CD1B CD1E CD274 CD37 CD4 CD44 CD82 CD84 CD99L2 CDAN1 CDC37 CDC42SE1 CDC42SE2 CDK10 CDK11A CDK11B CDK16 CDK20 CDK5RAP3 CDK7 CDS2 CDV3 CELF2 CENATAC CENPC CENPK CENPN CENPT CENPW CENPX CEP120 CEP162 CEP164 CEP170 CEP295 CEP63 CEP83 CEP95 CERS5 CERT1 CES2 CES4A CFAP410 CFD CFL2 CFP CGRRF1 CHCHD7 CHD1L CHD3 CHD4 CHD8 CHD9 CHIC2 CHID1 CHMP1A CHMP2B CHMP4A CHTF18 CHUK CIAO3 CIC CINP CIRBP CIZ1 CKAP2L CLASRP CLCN5 CLCN6 CLCN7 CLDND1 CLEC10A CLEC16A CLEC2D CLEC4E CLEC7A CLIP1 CLIP2 CLIP4 CLK1 CLK3 CLK4 CLMN CLN3 CLN6 CLN8 CLPTM1L CLPX CLTC CMTR1 CNBP CNDP2 CNN2 CNOT1 CNOT2 CNOT4 CNOT6 CNOT6L CNOT8 CNTROB COA1 COMMD10 COMMD2 COMMD3 COMMD4 COMMD6 COP1 COPA COPG1 COPS3 COPS5 COPS6 COPS7A COQ6 COQ8B CORO1A CORO1C CORO7 COX4I1 COX7A2 COX7C CPEB2 CPM CPNE1 CPSF3 CPSF7 CPT2 CREB3 CREB3L4 CRELD1 CS CSAD CSDE1 CSF1R CSF2RA CSF3 CSF3R CSNK1A1 CSNK1G2 CSNK2A1 CSRP1 CSTF1 CTC1 CTDSP2 CTIF CTNNB1 CTNND1 CTSA CTSB CTSD CTSL CUL2 CUL4A CUL7 CUTA CWC15 CWC25 CXCL2 CXCL3 CXXC1 CXorf65 CYB561A3 CYB5A CYB5R5 CYBC1 CYLD CYREN CYRIB CYSLTR2 CYTH2 CYTH4 DAB2 DAG1 DAGLA DALRD3 DAP3 DAPK1 DAXX DBF4 DBNDD2 DBNL DCAF1 DCAF11 DCAF13 DCDC1 DCSTAMP DCTN1 DCTN2 DCUN1D1 DCUN1D4 DCXR DDAH2 DDB2 DDX11 DDX17 DDX19A DDX24 DDX3X DDX41 DDX46 DDX47 DDX5 DDX51 DDX52 DDX54 DDX55 DDX56 DDX60L DECR2 DEDD DEDD2 DEF8 DENND1C DENND4A DENND5A DEPDC5 DESI2 DET1 DGCR8 DGKA DGLUCY DHPS DHRS12 DHX29 DHX40 DIMT1 DIS3L2 DLG1 DLGAP4 DLST DMAC2 DMAC2L DMTF1 DNAJB2 DNAJC11 DNAJC16 DNAJC17 DNAJC19 DNASE1 DNM1L DNMT1 DNTTIP1 DOCK7 DOCK8 DOK3 DPAGT1 DPH1 DPH2 DPH7 DPM1 DPP7 DPY30 DRC9 DRG2 DSN1 DTYMK DUS1L DUS3L DUS4L DUSP22 DVL1 DVL2 DXO DYNC1H1 EBF1 ECHDC1 ECSIT ECT2 EDC4 EEF1AKMT2 EEF1AKMT3 EEF1B2 EEF1D EEF1G EFCAB13 EFR3A EFTUD2 EGLN2 EHMT2 EIF1AD EIF2B5 EIF2D EIF3F EIF3G EIF3K EIF3M EIF4A1 EIF4B EIF4G1 EIF4G2 EIF5 EIF6 ELMO2 ELMOD3 ELOVL1 ELOVL7 ELP5 ELP6 EMC4 EMP3 ENGASE ENO3 ENPP2 ENSA ENTPD4 ENTR1 EOGT EOLA1 EOLA2 EPB41L2 EPB41L3 EPC1 EPGN EPOR EPS15L1 EPSTI1 ERAL1 ERAP2 ERBIN ERC1 ERCC3 ERCC8 ERICH1 ERMAP ESAM ESPL1 ETF1 ETFRF1 EWSR1 EXOC3 EXOG EXOSC1 EXOSC10 EXOSC2 EZH1 EZH2 FAABTP FAAH FAAP100 FABP4 FADS3 FAF2 FAHD2A FAM114A2 FAM149B1 FAM185A FAM193A FAM193B FAM219B FAM91A1 FAN1 FANCA FANCL FAR1 FARSA FASTK FASTKD2 FASTKD4 FBL FBXL12 FBXO21 FBXO3 FBXO38 FBXO9 FBXW2 FBXW5 FCAR FCER2 FCF1 FCGR2A FDX2 FECH FES FGD3 FGFR1 FHIP1B FIBP FIGNL1 FIP1L1 FKBP2 FKRP FLAD1 FLII FLNB FLOT1 FLOT2 FMNL1 FNDC3A FNTA FNTB FOXN3 FPGS FPGT FRMD6 FTH1 FTSJ1 FTSJ3 FXYD2 FXYD5 FYB1 FZR1 GAA GABARAPL1 GABBR1 GABPB1 GADD45B GALE GALT GAPDH GAPVD1 GART GATD1 GBGT1 GBP3 GCDH GCFC2 GDAP1 GDPD3 GEMIN2 GEMIN8 GET1 GGA1 GGA2 GGCX GIGYF2 GIT2 GLOD4 GLTP GLUL GMFB GMFG GMIP GMPPA GMPR2 GNL3 GNLY GNPAT GNPDA1 GOLGA3 GOLGB1 GON4L GORASP1 GORASP2 GOSR1 GOSR2 GOT2 GPAA1 GPAT2 GPI GPN3 GPR107 GPR108 GPR162 GPRC5C GPS1 GPS2 GPX3 GRHPR GRN GSAP GSG1 GSKIP GSS GSTCD GSTK1 GSTZ1 GTF2B GTF2H1 GTF2H2C GTF3C1 GTF3C2 GTF3C4 GUK1 GUSB GYG1 H2AZ1 HACL2 HADHA HARS1 HARS2 HAUS1 HAUS4 HAUS7 HAX1 HCLS1 HDAC10 HDAC6 HDAC7 HDAC9 HDHD2 HDLBP HEATR6 HECTD1 HECTD4 HELZ HEMK1 HERC1 HERPUD1 HERPUD2 HEXA HEXD HEY1 HIPK1 HLA-A HLA-C HLA-DMA HLA-DPB1 HM13 HMBS HMG20A HMGA1 HMGN1 HMGN2 HMGN3 HMOX2 HNRNPA1 HNRNPC HNRNPH1 HNRNPH3 HNRNPM HP1BP3 HPCAL1 HPS1 HPS5 HSCB HSD17B10 HSD17B12 HSD17B4 HSD17B7 HSH2D HSPA9 HSPH1 HTRA2 HTT HUS1 HUWE1 HYI HYOU1 IBTK ICAM3 IDH3A IDH3B IFI16 IFI27L1 IFI30 IFI35 IFI44 IFI6 IFT122 IFT52 IFT81 IFT88 IGSF6 IKBKB IKZF2 IL18BP IL19 IL1B IL1R1 IL1R2 IL2RA IL2RG IL32 IL4I1 IL7 ILF2 ILKAP IMMT IMP4 ING4 ING5 INIP INO80B INPP5B INPP5K INSIG2 INTS1 INTS10 INTS11 INTS14 INTS2 INTS4 INTS6L INTS7 INTS8 IP6K2 IPO4 IQCB1 IQCN IRAK4 IREB2 IRF2BP2 IRF5 IRF7 IRF9 ISY1 ISYNA1 ITCH ITFG2 ITGA5 ITGAL ITGB1 ITGB1BP1 ITGB2 ITGB7 ITPA ITPR1 ITPRID2 IVD IWS1 JAML JKAMP JMJD8 JPT1 JTB KANK2 KANSL2 KAT2A KAT5 KAT6A KAT6B KAT8 KATNB1 KBTBD2 KCNAB2 KCNN4 KCTD13 KCTD18 KCTD7 KDM2A KDM3A KDM5B KDM5C KDM5D KDM8 KHDRBS1 KIAA0319L KIAA1191 KIF22 KIF2A KIFC3 KIR2DL4 KIZ KLC1 KLF7 KLHDC4 KLHDC8B KLHL17 KLHL24 KLHL36 KLRD1 KMT2A KMT2C KMT2D KPNA6 KPTN KRABD4 KRAS KRIT1 KRTCAP2 KTN1 L3MBTL1 L3MBTL2 LAIR1 LAMTOR4 LARP1 LARP7 LARS1 LAS1L LAT2 LCMT1 LETMD1 LGALS3BP LGMN LIAS LIG1 LIG3 LILRA6 LILRB2 LILRB3 LILRB4 LIMD2 LIMS2 LIN37 LIN54 LINS1 LMBR1L LMBRD1 LMNA LNPK LPCAT3 LRCH3 LRP8 LRRC28 LRRK1 LRSAM1 LSS LTA4H LYN LZTR1 MAD2L2 MADD MAEA MAGIX MALT1 MAN2A2 MAN2C1 MANBA MAP2K6 MAP3K12 MAP3K3 MAP3K4 MAP4 MAP4K4 MAPK8IP3 MAPKAP1 MAPKAPK5 MAPKBP1 MARCHF6 MARF1 MAT2B MATR3 MAU2 MBD1 MBD4 MCCC2 MCMBP MCOLN3 MCRIP2 MCTS1 MDH2 MDM2 MDP1 MECP2 MECR MED12 MED15 MED22 MED23 MEF2C MEFV MEI1 MERTK METTL13 METTL17 METTL23 METTL26 METTL4 MFF MFSD11 MFSD2A MGA MGLL MGST1 MIA2 MICAL1 MICAL2 MICALL1 MICALL2 MICU2 MIER1 MIGA1 MIGA2 MIIP MINDY2 MINK1 MITF MKKS MKNK1 MLF1 MLF2 MLH1 MLKL MLX MMP19 MMS19 MOB4 MON2 MORC2 MPHOSPH6 MPHOSPH9 MPP1 MPV17 MRNIP MRPL11 MRPL2 MRPL21 MRPL24 MRPL28 MRPL38 MRPL42 MRPL43 MRPL52 MRPL55 MRPL9 MRPS11 MRPS2 MRPS22 MRRF MRTFB MS4A6A MSANTD2 MSH5 MSL1 MST1 MSTO1 MT1X MTA3 MTCH1 MTERF1 MTERF4 MTF2 MTG1 MTG2 MTHFR MTHFSD MTIF2 MTMR2 MTO1 MTRF1 MTRF1L MTRR MTX1 MUTYH MVD MX2 MYCBP2 MYD88 MYL5 MYL6 MYL6B MYO10 MYO15B MYO18A MYO19 MYO1F MYO1G MYO7A MYO9A MZF1 N4BP2L1 N4BP2L2 NAA10 NAA16 NAA38 NAA50 NAA60 NABP1 NACA NADK NADSYN1 NAE1 NAGK NAP1L1 NAPA NAPRT NARF NAT9 NBPF26 NBPF9 NCBP2 NCBP3 NCDN NCEH1 NCF1 NCF4 NCK1 NCOA3 NCOR1 NCOR2 NCSTN NDUFA10 NDUFA13 NDUFAF6 NDUFAF7 NDUFB10 NDUFB2 NDUFB8 NDUFS1 NDUFS8 NDUFV1 NDUFV2 NECAP1 NECAP2 NEDD1 NEDD8 NEIL2 NEK11 NEK3 NEK6 NEK8 NELFA NELFCD NELFE NEMP1 NEURL4 NFATC1 NFE2L2 NFKB2 NFKBIL1 NFS1 NFU1 NGLY1 NHEJ1 NIT2 NKAPD1 NKIRAS2 NLE1 NLN NLRC4 NLRC5 NLRP1 NLRP2 NLRP3 NMD3 NME3 NME6 NME7 NMRAL1 NNT NOAZFP NOB1 NOD2 NOL3 NOL6 NOL8 NOLC1 NONO NOP2 NOP53 NOP56 NOSIP NPEPL1 NPEPPS NPHP3 NPIPA1 NPIPB5 NPL NPRL2 NR1H2 NR3C1 NRM NRP1 NRP2 NSD1 NSD3 NSMCE2 NSUN4 NT5C NT5C2 NTAN1 NTAQ1 NTMT1 NUB1 NUBP2 NUCB1 NUCB2 NUDT1 NUDT16L1 NUMA1 NUP42 NUP62 NUP98 NXF1 NXPE3 OCIAD1 ODF2 OGFOD1 OGFOD2 OPA1 OS9 OSBPL1A OSBPL2 OSBPL3 OSBPL9 OSGEP OTUB1 OTUD5 OTULIN P2RX4 P4HA1 P4HB PABPC1 PABPC4 PACRGL PAEP PAFAH1B1 PAIP1 PAK4 PAN2 PANK2 PAQR6 PARL PARN PARP10 PARP14 PARP2 PARP6 PARP9 PAX8 PAXBP1 PAXIP1 PAXX PBX4 PCBP2 PCCB PCID2 PCK2 PCM1 PCMT1 PCMTD1 PCNT PCNX1 PCNX4 PCTP PCYT1A PCYT2 PDCD6 PDE4DIP PDLIM2 PDXDC1 PDXK PEA15 PECR PELP1 PER3 PES1 PEX1 PEX10 PEX19 PEX5 PFDN5 PFKFB4 PFKM PGAP2 PGD PGM3 PHACTR4 PHB1 PHB2 PHC1 PHC2 PHC3 PHF1 PHF5A PHGDH PHKG2 PHLDB1 PHOSPHO2 PHPT1 PHRF1 PHYH PI4KA PIDD1 PIGA PIGB PIGG PIGH PIGN PIGT PIH1D1 PIK3R6 PILRB PIN1 PITRM1 PKM PLAGL1 PLAU PLB1 PLD2 PLD3 PLEC PLEKHB2 PLEKHG3 PLEKHM1 PLEKHM2 PLIN3 PLK3 PLOD3 PLPBP PLPP5 PLPPR2 PLRG1 PLSCR1 PLSCR3 PLXNB2 PML PMPCB PNISR PNKP PNP PNPLA4 PNPLA6 PNPLA8 PNPO PNPT1 POFUT2 POGLUT1 POLD1 POLD3 POLD4 POLE POLG POLG2 POLI POLL POLM POLR1A POLR1C POLR2E POLR2F POLR2G POLR2I POLR2J3 POLR3C POLR3E POLR3H POMT1 POMT2 PON2 POP4 POP5 POR PORCN PPA2 PPFIA1 PPFIBP1 PPIA PPIE PPIF PPIH PPM1M PPP1CC PPP1R12A PPP1R16A PPP1R7 PPP2R2A PPP2R2D PPP2R3C PPP4C PPP4R3A PPP6R3 PPT1 PQBP1 PRC1 PRDM10 PRDM4 PRDX1 PREB PRKAR1A PRKCSH PRKD2 PRKRA PRMT1 PRMT5 PRMT7 PROSER3 PRP4K PRPF31 PRPF38A PRPS2 PRRC2C PRSS21 PSAP PSEN1 PSMA4 PSMA6 PSMA7 PSMC3 PSMC3IP PSMC6 PSMD1 PSMD11 PSMD4 PSMD6 PSMD9 PSME1 PSME2 PSME3IP1 PSTPIP1 PTBP3 PTCD2 PTGDS PTGES3 PTGS1 PTGS2 PTK2 PTK2B PTMA PTPN6 PTPN7 PTPRE PUF60 PUM1 PUS7 PUS7L PVR PYROXD1 PYROXD2 QTRT1 QTRT2 R3HCC1 R3HDM1 R3HDM4 RAB10 RAB34 RAB43 RAB4B RAB5IF RAB7A RABGAP1 RABGAP1L RABGGTA RABGGTB RABL2A RABL2B RABL3 RACK1 RAD50 RAD51C RAD52 RAD9A RAI14 RALGAPA1 RALGDS RAN RANBP3 RAP1B RAP1GDS1 RAPGEF2 RARS1 RASAL3 RASGRP3 RASGRP4 RB1CC1 RBBP5 RBCK1 RBIS RBM10 RBM25 RBM3 RBM4 RBM5 RBM8A RBMS1 RBMS2 RCC1 RCHY1 RDH11 RDH13 RELL2 REPS1 RETSAT REX1BD RFC5 RFX5 RHNO1 RHOC RHOT2 RINT1 RIOK3 RIPK3 RIPOR1 RIT1 RLIG1 RMND1 RMND5B RMP64 RNASEK RNF123 RNF126 RNF13 RNF145 RNF146 RNF167 RNF170 RNF185 RNF19A RNF214 RNF220 RNF25 RNF31 RNF38 RNF4 RNFT1 RNH1 RNPEP ROCK2 ROGDI RPAIN RPGR RPL10 RPL10A RPL13A RPL17 RPL21 RPL28 RPL3 RPL30 RPL35A RPL41 RPL7A RPL7L1 RPL9 RPLP0 RPP21 RPP30 RPS11 RPS12 RPS15A RPS16 RPS19 RPS2 RPS25 RPS3 RPS3A RPS6KB2 RPS8 RPUSD1 RPUSD3 RPUSD4 RREB1 RSL24D1 RSRC1 RSRC2 RSRP1 RWDD2B RWDD3 S100A14 S100A6 S100P SACM1L SAE1 SAFB2 SAMD4A SAMD9L SART3 SASH1 SAT2 SCAF8 SCAMP3 SCAPER SCARB2 SCIMP SCN9A SCRN2 SDAD1 SDC2 SDCBP SDHB SDHC SDR39U1 SEC11C SEC14L2 SEC23B SEC31A SELENOF SELENOT SELENOW SEMA4B SEPTIN10 SEPTIN2 SERAC1 SERF2 SERGEF SERPINA1 SERPINB2 SERPINB8 SESTD1 SETD2 SETD5 SETD6 SETDB1 SF1 SF3B1 SFSWAP SGMS2 SGSM3 SH3BP1 SH3BP2 SH3GLB1 SH3YL1 SHISA5 SHKBP1 SHMT2 SHPRH SIDT2 SIGIRR SIGLEC10 SIGMAR1 SIRAL1 SIRPB2 SIRT2 SIRT3 SKIL SKP1 SLAMF7 SLAMF9 SLC11A1 SLC11A2 SLC12A4 SLC12A6 SLC12A7 SLC17A9 SLC20A1 SLC22A16 SLC25A14 SLC25A19 SLC25A22 SLC25A3 SLC25A37 SLC25A38 SLC25A45 SLC26A6 SLC29A3 SLC2A3 SLC2A6 SLC33A1 SLC35A2 SLC35B1 SLC36A4 SLC38A9 SLC39A11 SLC39A13 SLC41A3 SLC43A2 SLC4A7 SLC50A1 SLC52A2 SLC60A2 SLC66A1 SLC67A2 SLC6A12 SLC75A1 SLC7A6 SLC7A7 SLC8B1 SLC9A6 SLCO4A1 SLFN11 SLIRP SLMAP SLTM SLU7 SLX9 SMARCA2 SMARCA4 SMARCAL1 SMARCB1 SMARCC2 SMARCE1 SMC4 SMG7 SMIM29 SMIM7 SMPD1 SMPD4 SMUG1 SNAPC5 SND1 SNF8 SNRNP70 SNRPA SNRPN SNX11 SNX14 SNX15 SNX17 SNX19 SOD2 SP100 SP140 SP2 SPACA6 SPAG5 SPART SPATA20 SPG7 SPHK1 SPIN3 SPINT1 SPP1 SPRYD3 SPSB3 SREBF1 SREK1 SRP14 SRRM1 SRRT SRSF1 SRSF2 SRSF4 SRSF5 SRSF7 SSBP1 SSH3 SSR2 SSR3 ST3GAL4 ST6GALNAC6 ST7 STAB1 STARD3 STARD4 STARD5 STARD7 STAT2 STAT3 STAT6 STK11IP STK16 STK25 STK36 STK38L STK40 STRADA STT3A STUB1 STX10 STX16 STX4 STX5 STXBP2 SUCLG1 SUMF2 SUMO3 SUN2 SUOX SUPT20H SUPT7L SURF2 SUV39H2 SVIL SYTL2 SYTL3 SZT2 TACC1 TADA2A TAF1 TAF15 TAF1C TAF1D TAF6 TALDO1 TANGO2 TAPBPL TARBP2 TARDBP TASP1 TATDN1 TAX1BP1 TBC1D10C TBC1D7 TBC1D8 TBCB TBCD TBCE TBCK TBL2 TBL3 TBXAS1 TCEAL1 TCF25 TCF3 TCF4 TCF7L2 TCIRG1 TCN2 TDP1 TECPR1 TECR TENT4B TEP1 TESC TFG TFRC TGFBI THAP5 THAP9 THEMIS2 THOC2 THOC5 THOC6 THOC7 THOP1 THUMPD2 TIA1 TIMELESS TIMM50 TIRAP TLE1 TLE3 TLR2 TM2D2 TM2D3 TM6SF1 TM9SF1 TMBIM4 TMBIM6 TMC4 TMC8 TMCO4 TMCO6 TMED7 TMEM101 TMEM106C TMEM126A TMEM126B TMEM134 TMEM147 TMEM150A TMEM161A TMEM161B TMEM170A TMEM175 TMEM176A TMEM177 TMEM191C TMEM208 TMEM217 TMEM218 TMEM230 TMEM255B TMEM258 TMEM273 TMEM33 TMEM68 TMEM79 TMEM9 TMEM94 TMF1 TMUB2 TMX1 TNFAIP2 TNFRSF10B TNFRSF18 TOM1 TOMM5 TOP3A TOP3B TOX4 TP53BP1 TP53I3 TPM1 TPP1 TPP2 TPR TPRKB TRA2A TRAF3IP3 TRAFD1 TRAM1 TRAPPC11 TRAPPC14 TRAPPC2L TRAPPC4 TRAPPC6A TRAPPC6B TRERF1 TRIM23 TRIM24 TRIT1 TRMT1 TRMT10B TRMT2B TRMT6 TRNT1 TRPM7 TRPT1 TRRAP TSC1 TSC2 TSEN15 TSEN34 TSFM TSG101 TSLIG1 TSN TSPAN17 TSPAN32 TSR1 TSTD2 TTC14 TTC19 TTC21A TTC31 TTC5 TTC8 TTF2 TTLL3 TTLL4 TTPAL TUBG1 TUBGCP4 TUBGCP6 TVP23B TVP23C TWNK TXNDC17 TXNDC9 TXNRD1 TXNRD2 TYROBP TYW5 U2AF1L4 U2AF2 U2SURP UBAP2L UBE2D3 UBE2D4 UBE2I UBE2J2 UBE2N UBE2V1 UBE2Z UBE3A UBE3B UBE4A UBL5 UBN1 UBQLN1 UBR3 UBXN1 UFD1 UFM1 UFSP2 UGGT1 UHMK1 UIMC1 ULK3 UNC45A UNKL UPF1 UPP1 UQCC1 UQCRH UROD USB1 USF1 USP10 USP15 USP16 USP19 USP21 USP3 USP32 USP34 USP36 USP37 USP4 USP48 USP5 USP54 USP7 USP8 USP9X UTP4 UTY UXS1 VAMP4 VAMP7 VARS1 VCF2 VCL VCPKMT VDR VEGFA VEZT VIM VMA12 VMO1 VNN2 VOPP1 VPS13D VPS28 VPS29 VPS50 VRK3 WAC WASHC4 WBP1 WBP2 WDR1 WDR18 WDR19 WDR26 WDR3 WDR35 WDR4 WDR41 WDR45 WDR46 WDR47 WDR53 WDR55 WDR70 WDR73 WDR74 WDR83 WDR91 WHR1 WIPF2 WIPI2 WNK1 WRAP53 WSB1 WTAP XBP1 XPNPEP1 XPO5 XPOT XRRA1 YBEY YBX3 YDJC YIF1A YIPF3 YJU2B YPEL5 YTHDF2 YWHAE YY1AP1 ZBED11 ZBTB35 ZC3H11A ZC3H14 ZC3H18 ZC3H7A ZC3H8 ZC3HAV1 ZCCHC17 ZDHHC12 ZDHHC16 ZDHHC4 ZFAND1 ZFAND2B ZFC3H1 ZFP90 ZFPL1 ZFYVE19 ZFYVE27 ZGPAT ZIK1 ZKSCAN8 ZMAT2 ZMYM1 ZMYM5 ZMYND8 ZNF101 ZNF148 ZNF160 ZNF180 ZNF195 ZNF202 ZNF207 ZNF227 ZNF230 ZNF235 ZNF266 ZNF276 ZNF280D ZNF283 ZNF292 ZNF3 ZNF302 ZNF33A ZNF34 ZNF341 ZNF35 ZNF37A ZNF383 ZNF384 ZNF410 ZNF418 ZNF438 ZNF484 ZNF527 ZNF528 ZNF544 ZNF546 ZNF550 ZNF552 ZNF558 ZNF559 ZNF561 ZNF592 ZNF596 ZNF598 ZNF606 ZNF613 ZNF621 ZNF641 ZNF649 ZNF652 ZNF655 ZNF664 ZNF669 ZNF688 ZNF692 ZNF695 ZNF7 ZNF707 ZNF740 ZNF79 ZNF821 ZNF846 ZNF880 ZNG1E ZNG1F ZNHIT1 ZPR1 ZSCAN25 ZSCAN26 ZSCAN5A ZSCAN9 ZSWIM8
Column: 41375_2024_2249_MOESM4_ESM.xlsx-Table_S6_V_A5SS_rMATS_JCEC-Unnamed_2

Paper: PMC11147767 (part 2 of 4)
